Paper: PMC12508462
Source: Rummagene, which extracts columns of genes from supplementary tables. Genes are given as human symbols even where the study used another organism, and not in the table's order.

Column: 41598_2025_19147_MOESM1_ESM.docx-0-Genes
Genes (6): BAX BCL2 GAPDH RB1 TP53 XIAP
